Paper: PMC2987502
Gene lists read by software from the paper's tables and supplementary files (Rummagene). Names were converted to human gene symbols, whatever the organism studied; row order is not kept.

Column: ndt-6-699.nxml--Diagnoses
Caption: of psychiatric diagnoses of BMS and AO patients is shown in Tables 2 and **3**  Detailed diagnostic classification in patients with burning mouth syndrome and atypical odontalgia (multiple answers included)F0F2F3F4F5
Genes (7): ATP5PF, F2, F3, F5, F7, F8, F9
